Paper: PMC7532415
Gene lists read by software from the paper's tables and supplementary files (Rummagene). Names were converted to human gene symbols, whatever the organism studied; row order is not kept.

Column: 5823676.f1.docx-1-OCT4
Caption: Supplementary Figure 1: (a) Cell proliferation analysis by EdU labeling was performed in stably transfected shCTNNB1 groups, stably transfected empty vector group (MOCK), and uninfected control group (WT), respectively (mean ± SD, n =3; ∗p < 0.05vs. WT). (b) The G-band analysis after a long-term culture showed that shCTNNB1 hESCs retain a normal karyotype. Supplementary Figure 2: Expression of pluripotency markers in shCTNNB1 cells. Cellular morphology of hESCs (scale bar =100 μm). Alkaline phosphatase (AKP) activity (scale bar =200 μm) and the expression of TRA-1-60, TRA-1-81, SSEA-3, SSEA-4, SSEA-1, and NANOG were detected by immunofluorescence staining in shCTNNB1 hESCs. Nuclei were stained with DAPI (blue; insets) (scale bar =100 μm). Supplementary Table 1. Primary antibodies used for immunofluorescence staining and Western blot analysis. Supplementary Table 2. Primers for RT-PCR and RT-qPCR  Click here for additional data file
Genes (20): ACTC1, BAX, BCL2, CCND1, CDX2, CRIPTO, CTNNB1, GAPDH, GATA4, GATA6, HAND1, KLF4, KRT17, LEFTY2, MDM2, NANOG, POU5F1, RUNX1, SOX17, TERF1
